Gene lists read by software from the paper's tables and supplementary files (Rummagene). Names were converted to human gene symbols, whatever the organism studied; row order is not kept.

Genes (5): CYP1A2, CYP2C19, CYP2C8, CYP2C9, CYP3A4
Column: fphar-08-00028.nxml--Complex_Figure

Paper: PMC5276844
